Paper: PMC11754875
Gene lists read by software from the paper's tables and supplementary files (Rummagene). Names were converted to human gene symbols, whatever the organism studied; row order is not kept.

Column: 41598_2024_Article_78502.nxml-Table_2-Gene_Symbol
Genes (28): PRKAR2B SH3BGRL2 MMD C9orf78 SLFN12 CAVIN2 INTS6 NPRL3 SELENBP1 ITGB3 SPECC1 GSPT1 CD226 FCGR3A PRSS1 OR2W3 MBNL3 PCBP2 PGRMC1 R3HDM4 MTURN SPARC PHOSPHO1 MIMS2 ZNF185 TUBB1 F13A1 TREML1
